Paper: PMC8851380 (part 2 of 2)
Source: Rummagene, which extracts columns of genes from supplementary tables. Genes are given as human symbols even where the study used another organism, and not in the table's order.

Column: mmc2.xlsx-S6-Unnamed_24
Genes (1200): A2M, ABCA6, ABCA8, ABCA9, ABCB6, ABCC2, ABCD2, ABI3, ABI3BP, ACAP1, ACKR1, ACKR4, ACP5, ACSM5, ACVRL1, ADA2, ADAMDEC1, ADAMTS8, ADGRE1, ADGRE3, ADGRG5, ADH1B, ADPRHL1, ADRB2, ADSS1, AGAP2, AGER, AGR2, AGRP, AGTR2, AIF1, AIM2, AKAP14, AKNA, AKR1B10, AKR1B15, AKR1C1, AKR1C2, AKR1C3, AKR7A3, ALDH3A1, ALDOB, ALOX5, ALOX5AP, ALPG, AMBP, AMDHD1, AMN, AMPD1, ANGPTL1, ANKRD1, ANKRD44, AOAH, AOC3, AP1S2, APBB1IP, APOBEC3A, APOBEC3G, APOBEC3H, APOBR, APOC1, APOC2, APOE, APOL3, AQP9, ARC, AREG, ARHGAP15, ARHGAP25, ARHGAP30, ARHGAP31, ARHGAP9, ARHGEF6, ARRDC5, ART4, ARTN, ASB2, ASPNAT, ATP1A2, ATP1B1, ATP6V0A4, ATP6V0D2, ATP6V1B1, ATP6V1C2, ATP8B4, B2M, B4GALNT4, BANK1, BARX1, BARX2, BASP1, BCAS1, BCL11B, BCL2A1, BCL2L10, BEX1, BHLHE22, BHLHE41, BHMT2, BIN2, BIRC7, BLK, BMP6, BPIFA1, BPIFA2, BPIFB1, BPIFB2, BTBD16, BTK, BTLA, BTN3A3, BTNL9, C1QA, C1QB, C1QC, C1QTNF7, C1R, C2CD4D, C3AR1, C5AR1, C6, C7, CA4, CA8, CABYR, CACNG6, CADM3, CALHM6, CAMK4, CAPN3, CAPSL, CARD14, CARD16, CASP1, CASP5, CASQ2, CASS4, CBR1, CBR3, CBX2, CCDC170, CCDC80, CCL13, CCL14, CCL17, CCL18, CCL19, CCL2, CCL21, CCL22, CCL23, CCL24, CCL3, CCL3L3, CCL4, CCL4L2, CCL5, CCL8, CCR1, CCR2, CCR4, CCR5, CCR7, CCR8, CCRL2, CD101, CD14, CD163, CD177, CD180, CD19, CD1A, CD1B, CD1C, CD1D, CD1E, CD2, CD200R1, CD207, CD209, CD22, CD226, CD244, CD247, CD27, CD274, CD28, CD300A, CD300C, CD300E, CD300LB, CD300LF, CD33, CD36, CD37, CD3D, CD3E, CD3G, CD4, CD40, CD40LG, CD48, CD5, CD52, CD53, CD6, CD68, CD69, CD70, CD72, CD74, CD79A, CD79B, CD80, CD83, CD84, CD86, CD8A, CD8B, CD93, CD96, CDH15, CDH17, CDH23, CDHR4, CEACAM21, CEACAM4, CFAP43, CFAP52, CFAP57, CFAP73, CFAP77, CFP, CGREF1, CHGB, CHIT1, CHODL, CHRDL1, CHRNA5, CIBAR2, CIITA, CILP, CIMIP2B, CKMT1A, CKMT1B, CLDN10, CLDN18, CLDN6, CLDN8, CLEC10A, CLEC12A, CLEC17A, CLEC1A, CLEC2D, CLEC3B, CLEC4A, CLEC4D, CLEC4E, CLEC4F, CLEC4G, CLEC5A, CLEC6A, CLEC7A, CLGN, CLNK, CLPSL2, CLTRN, CLXN, CMBL, CMKLR1, CNGA3, CNGA4, CNTN1, COL14A1, COL6A5, COL6A6, COLEC11, COLEC12, CORO1A, CPA3, CPED1, CPNE5, CPS1, CPVL, CR1, CR2, CRABP1, CRLF1, CRTAM, CRYBB1, CSF1R, CSF2, CSF2RA, CSF2RB, CST7, CTLA4, CTSG, CTSK, CTSS, CTSV, CTSW, CX3CR1, CXCL10, CXCL11, CXCL12, CXCL13, CXCL6, CXCL9, CXCR3, CXCR4, CXCR6, CXXC4, CYBB, CYP24A1, CYP27A1, CYP4F11, CYRIA, CYSLTR1, CYSLTR2, CYTH4, CYTIP, DAB2, DACT2, DAW1, DBH, DCDC2B, DCN, DCSTAMP, DDC, DDIT4L, DDO, DEFB1, DERL3, DES, DKK2, DLL3, DLX5, DMBT1, DNAI1, DNAI2, DNAJC5B, DNASE1L3, DNASE2B, DNMT3B, DOCK10, DOCK11, DOCK2, DOCK8, DOK2, DOK3, DPEP2, DPT, DTHD1, DUSP2, DUSP26, DUSP4, DYNC1I1, DYNLRB2, DYNLT5, EBI3, ECEL1, EDARADD, EFNA2, EFNA3, EGR2, EGR3, ELAPOR1, EMILIN2, EMP3, ENKUR, ENO3, ENTPD2, ENTPD8, EOMES, EPB41L2, EPHB6, EPN3, ERAP2, EREG, ETS1, EVI2A, EVI2B, EXOC3L4, EYA2, F13A1, FA2H, FABP4, FAM107A, FAM177B, FAM180A, FAM216B, FAM78A, FASLG, FCAR, FCER1A, FCER1G, FCER2, FCGBP, FCGR1A, FCGR2A, FCGR2B, FCGR3A, FCMR, FCN1, FCN3, FCRL1, FCRL2, FCRL3, FCRL5, FCRL6, FCRLA, FDCSP, FERMT3, FGA, FGB, FGD2, FGD3, FGD5, FGF2, FGF7, FGG, FGL1, FGL2, FGR, FHAD1, FHL1, FHL5, FLI1, FLT3, FLT3LG, FMO1, FMO2, FOLR2, FOSB, FOXF1, FOXF2, FOXP3, FPR1, FPR2, FPR3, FST, FSTL4, FURIN, FUT7, FXYD1, FXYD4, FYB1, FZD10, GAB3, GAL3ST4, GAPT, GAS2, GAS7, GBP1, GBP4, GBP5, GBP6, GCLC, GDF5, GFI1, GFRA1, GHRL, GIMAP1, GIMAP2, GIMAP4, GIMAP5, GIMAP6, GIMAP7, GIMAP8, GJC3, GKN2, GLI1, GLIPR1, GLIPR2, GLTPD2, GMFG, GNG2, GNG4, GNG8, GNGT1, GNGT2, GNLY, GP1BA, GPD1, GPIHBP1, GPM6A, GPNMB, GPR132, GPR141, GPR15, GPR171, GPR174, GPR18, GPR183, GPR25, GPR34, GPR65, GPR68, GPR82, GPR84, GPSM3, GPT, GPT2, GPX2, GRAP, GRAP2, GREM2, GRTP1, GSR, GSTM5, GUCY2C, GYPC, GZMA, GZMB, GZMH, GZMK, GZMM, H2AC25, H2BC17, H4C8, HAL, HAMP, HAPLN3, HAVCR2, HBA2, HCK, HCLS1, HCST, HDC, HES6, HGD, HGF, HHIP, HIF3A, HILPDA, HIVEP3, HK3, HLA-B, HLA-DMA, HLA-DMB, HLA-DOA, HLA-DOB, HLA-DPA1, HLA-DPB1, HLA-DQA1, HLA-DQA2, HLA-DQB1, HLA-DQB2, HLA-DRA, HLA-DRB1, HLA-DRB5, HLA-E, HLA-F, HLA-G, HMCN2, HMGB3, HOXA1, HOXA10, HOXB8, HOXC10, HOXC9, HOXD8, HPDL, HPGDS, HS3ST2, HS3ST3B1, HSD11B1, HTR3A, HTRA4, HVCN1, ICAM3, ICOS, IDO1, IFFO1, IFI30, IFNG, IGFBP2, IGFBP6, IGFL2, IGLL1, IGLL5, IGSF6, IKZF1, IKZF3, IL10, IL10RA, IL12RB1, IL13RA2, IL15, IL16, IL18BP, IL18R1, IL18RAP, IL1B, IL21R, IL22RA2, IL24, IL2RA, IL2RB, IL2RG, IL33, IL34, IL37, IL3RA, IL4I1, IL5RA, IL7R, IL9R, INHA, INMT, INPP5D, IRAG2, IRF1, IRF4, IRF8, IRS2, ITGA4, ITGA8, ITGAL, ITGAM, ITGAX, ITGB2, ITGB3, ITGB7, ITIH3, ITIH5, ITK, ITLN1, ITLN2, ITM2A, JAK2, JAK3, JAML, JCHAIN, JPH1, KBTBD8, KCNA3, KCNA5, KCNAB2, KCNH2, KCNJ10, KCNJ2, KCNJ5, KCNK13, KCNK17, KCNMA1, KCNN3, KIAA0319, KIAA1549, KIR2DL4, KIT, KLHDC7B, KLHL6, KLK12, KLK13, KLK14, KLK6, KLRB1, KLRC1, KLRD1, KLRG1, KLRG2, KLRK1, KMO, KRT13, LAG3, LAIR1, LAMA2, LAMP3, LAPTM5, LARGE2, LAT, LAT2, LAX1, LCK, LCP1, LCP2, LEFTY2, LGALS2, LGI3, LGR5, LILRA1, LILRA4, LILRA5, LILRA6, LILRB1, LILRB2, LILRB3, LILRB4, LILRB5, LIPA, LPXN, LRP4, LRRC18, LRRC25, LRRC26, LRRC36, LRRC8C, LRRK2, LRRN3, LSAMP, LSP1, LST1, LTA, LTB, LTF, LY86, LY9, LYL1, LYPD3, LYPD6B, LYVE1, LYZ, MAB21L3, MACROD2, MAFB, MAMDC2, MAP1LC3C, MAP4K1, MARCO, MAST1, MATK, MCEMP1, MCHR1, MCOLN2, MDGA1, MEDAG, MEFV, MEI1, MEOX1, MEOX2, MEX3A, MFAP4, MFNG, MGP, MILR1, MLLT11, MMP12, MMP19, MMP25, MMP9, MMRN1, MNDA, MORN5, MOXD1, MPEG1, MRC1, MS4A1, MS4A14, MS4A2, MS4A4A, MS4A4E, MS4A6A, MS4A7, MSC, MSI1, MSLN, MSMB, MSR1, MUC13, MUC5AC, MYBPC2, MYBPH, MYCN, MYO1F, MYO1G, MZB1, N4BP2L1, NAALADL1, NCF1, NCF2, NCF4, NCKAP1L, NCR3, NECAB1, NEFH, NEIL3, NELL2, NFAM1, NFATC2, NHLRC4, NKG7, NLRC3, NLRC4, NLRC5, NLRP1, NLRP3, NMB, NMU, NMUR1, NOTUM, NPL, NPW, NQO1, NR4A3, NRGN, NRROS, NRTN, NTS, NUGGC, NWD1, NXPH4, ODC1, OGDHL, OGN, OLFML1, OLR1, OMG, OPN3, ORM2, OSCAR, OSGIN1, OSM, OTX1, P2RX1, P2RX5, P2RX7, P2RY10, P2RY12, P2RY13, P2RY14, P2RY8, PACRG, PAEP, PAK3, PAPLN, PARP15, PARVG, PATL2, PAX5, PDCD1, PDCD1LG2, PDE1B, PDE6G, PEG10, PGC, PGD, PI16, PI3, PIK3AP1, PIK3CD, PIK3CG, PIK3R5, PIK3R6, PILRA, PIM2, PIR, PITX2, PKD2L1, PKNOX2, PKP1, PLA2G10, PLA2G2A, PLA2G2D, PLA2G4A, PLA2G4C, PLA2G4E, PLA2G5, PLA2G7, PLAAT4, PLCG2, PLD4, PLEK, PLEKHO1, PLEKHO2, PLPPR4, PLXDC2, PLXNC1, PNOC, POU2AF1, POU2F2, PPARGC1A, PPP1R16B, PPP2R2C, PPP4R4, PRAM1, PRAME, PRDM1, PREX1, PRF1, PRG4, PRKCB, PROC, PRSS2, PSMB9, PSTPIP1, PTAFR, PTCRA, PTGDR, PTGDS, PTGER4, PTGIR, PTGIS, PTGS1, PTPN22, PTPN7, PTPRC, PTPRO, PVALB, PYHIN1, RAB26, RAB33A, RAB3B, RAC2, RAPGEFL1, RASAL3, RASD1, RASGRF1, RASGRP2, RASGRP4, RASL10B, RASSF2, RASSF4, RBP5, RCOR2, RCSD1, REM1, REN, RET, RETN, RGL4, RGS1, RGS18, RGS22, RGS9, RHBDL1, RHBG, RHOH, RHOV, RIPOR2, RIPPLY3, RNASE6, RNF186, RNFT2, RRAD, RSPH4A, RSPO2, RSPO3, RTN1, RUBCNL, RUFY4, RUNX3, RXRG, S100B, S100P, S1PR1, S1PR4, SAA1, SAA2, SAA2-SAA4, SAA4, SACK1F, SAMD9L, SAMHD1, SAMSN1, SASH3, SAXO2, SAXO5, SCARF1, SCG2, SCGB1A1, SCGB3A1, SCIMP, SCML2, SCML4, SCN1A, SCN2B, SCN7A, SCTR, SCUBE1, SELE, SELL, SELP, SELPLG, SERPIND1, SERPING1, SFRP5, SFTPA1, SFTPA2, SFTPC, SGCA, SH2B3, SH2D1A, SH2D3C, SHISAL2A, SIGLEC1, SIGLEC10, SIGLEC11, SIGLEC14, SIGLEC6, SIGLEC7, SIGLEC8, SIGLEC9, SIM2, SIRPA, SIRPB1, SIRPB2, SIRPG, SIT1, SIX2, SLA, SLA2, SLAMF1, SLAMF6, SLAMF7, SLAMF8, SLC10A4, SLC15A1, SLC15A3, SLC16A14, SLC1A3, SLC26A4, SLC28A3, SLC29A4, SLC2A5, SLC2A9, SLC31A2, SLC37A2, SLC44A5, SLC5A8, SLC6A3, SLC7A11, SLC7A2, SLC7A7, SLC8A1, SLC9A2, SLC9A9, SLCO2B1, SLFN12L, SLIT2, SLIT3, SLN, SMCO3, SMOC1, SNAI3, SNAP25, SNTN, SNX20, SOCS1, SOWAHD, SOX2, SP140, SPARCL1, SPI1, SPIB, SPINK13, SPINK4, SPN, SPOCK2, SPRR1B, SPRR2D, SRMS, SRPX, SRXN1, STAB1, STAC, STAC3, STAP1, STARD8, STAT4, STAT5A, STK10, STOML3, STX11, SUCNR1, SUSD3, SVEP1, SYBU, SYNDIG1L, SYNE3, SYNPO2, SYT13, SYT7, SYT8, TACC2, TAGAP, TAL1, TBC1D10C, TBX15, TBX21, TCF21, TCL1A, TDO2, TDRD5, TDRD6, TEK, TEKT1, TENT5C, TESC, TESPA1, TET1, TFAP2A, TFEC, TFF1, TFF3, THEMIS, THEMIS2, THPO, TIFAB, TIGIT, TIMD4, TINCR, TIPE2, TLR1, TLR10, TLR2, TLR4, TLR7, TLR8, TM6SF1, TMC8, TMED6, TMEM100, TMEM119, TMEM145, TMEM150B, TMEM190, TMEM200A, TMEM229B, TMEM236, TMEM255A, TMEM52, TMEM52B, TMEM59L, TMIGD2, TMIGD3, TNF, TNFAIP3, TNFAIP8, TNFRSF13B, TNFRSF13C, TNFRSF17, TNFRSF1B, TNFRSF8, TNFRSF9, TNFSF13B, TNFSF8, TNNI2, TNXB, TPSAB1, TPSB2, TPSD1, TRAF1, TRAF3IP3, TRANK1, TRAT1, TREM2, TREML1, TREML2, TRIM22, TRPV2, TSPAN32, TSPAN8, TTLL10, TUBA4B, TUBAL3, TUBB4A, TXLNB, TYROBP, UBASH3A, UBD, UCHL1, UGDH, UPK2, VAV1, VCAM1, VEGFD, VGF, VIL1, VNN2, VPREB3, VSIG4, VSIR, VSTM1, VWA3A, WARS1, WAS, WDR38, WDR72, WIPF1, WNK2, WNT4, WT1, XAF1, XCL2, XCR1, YBX2, ZAP70, ZBBX, ZBED2, ZBP1, ZBTB32, ZC3H12D, ZEB2, ZIC2, ZNF366, ZNF474, ZNF683, ZNF695, ZNF831

Column: mmc2.xlsx-S6-Unnamed_32
Genes (275): ABCD2, ACAP1, ADAM19, ADAMDEC1, AIM2, AKR7A3, ALPG, AMBP, ANKRD33B, AOAH, APOBEC2, APOH, AQP5, ARL14, ARX, BAALC, BARX1, BLK, BMAL2, BMP6, BPIFA1, BPIFA2, BPIFB2, BTLA, C1QB, C8B, CALB2, CALHM6, CAPN13, CAPN6, CAV1, CBR1, CCBE1, CCL13, CCL18, CCL19, CCL21, CCL24, CCL26, CCL4, CCL4L2, CCL5, CCL8, CCR5, CCR7, CD19, CD2, CD209, CD22, CD244, CD247, CD27, CD274, CD3D, CD3E, CD3G, CD48, CD6, CD69, CD70, CD79A, CD79B, CD8A, CD8B, CEACAM7, CHIA, CHL1, CIT, CLDN10, CLEC10A, CLEC17A, CLEC4D, CLEC4G, CLEC6A, CNGA3, COL6A5, CPS1, CRLF1, CRTAM, CSF2, CST7, CTLA4, CXCL10, CXCL11, CXCL13, CXCL9, CXCR3, CXCR6, DACT2, DDC, DEPDC7, ELAPOR1, ENO3, EOMES, EPHB6, EXOC3L4, FAIM2, FASLG, FCER2, FCRL1, FCRL3, FCRL6, FCRLA, FDCSP, FEZF1, FGA, FGB, FGF9, FGG, FGL1, FMO5, FOSL1, FXYD4, FYB1, FZD10, GAL, GBP1, GBP4, GBP5, GIMAP5, GKN2, GNLY, GPR174, GPR18, GREB1, GREM2, GZMA, GZMB, GZMH, GZMK, HCAR1, HOXC10, HPCAL4, HPGD, HS3ST3A1, HSD11B1, ICOS, IFNG, IL12RB1, IL18RAP, IL21R, IL2RA, IL2RB, IL2RG, IL9R, INHA, IRF4, ITGAL, ITK, KCNE4, KCNJ10, KIR2DL4, KLHDC7B, KLK13, KLK14, KLK6, KLK7, KLRC1, KLRD1, KLRK1, KRT16, KRT17, KRT5, KRT6A, LAG3, LCK, LGALS4, LILRA4, LILRB4, LILRB5, LRRC26, LTA, LTF, MAP4K1, MMP9, MS4A1, MSC, MSMB, MT1A, MTMR7, MUC3A, MYCN, NCF1, NCR3, NKG7, NOVA1, ODC1, P2RX5, P2RY10, PAK3, PAX5, PDCD1, PDCD1LG2, PGC, PITX2, PLA2G10, PLA2G2D, PLA2G4A, PLPPR1, PPP1R1B, PRF1, PROC, PRODH, PRSS3, PSTPIP1, PTGDR, PTPN7, PTPRC, PYHIN1, RARRES1, RASAL3, RASD1, RET, S100A2, SCML4, SEMA7A, SH2D1A, SH2D2A, SHISA2, SIGLEC10, SIRPG, SIT1, SLA2, SLAMF1, SLAMF6, SLAMF7, SLAMF8, SLC26A9, SLC5A1, SLC5A8, SLC7A2, SMIM31, SMKR1, SMOC1, SOX2, SP140, SPIB, SPINK1, SPINK4, SPINK5, SPP2, SYBU, TAC4, TBC1D10C, TBX21, TCL1A, TFF1, THEMIS, THPO, TIFAB, TIGIT, TLR10, TLR8, TM4SF4, TMEM59L, TNFRSF13B, TNFRSF13C, TNFRSF8, TRAF3IP3, TRAT1, TRPM8, TTC6, UBASH3A, UBD, UCN3, VEGFC, VPREB3, VSIG1, WDR72, WIF1, XCL2, ZAP70, ZBED2, ZNF683, ZNF831

Column: mmc2.xlsx-S6-Unnamed_40
Genes (822): AADAC, ABCA13, ABCA3, ABCC2, ABCD2, ABI3BP, ACADL, ACHE, ACSL5, ACSM5, ADAMTS8, ADGRF1, ADGRF4, ADGRF5, ADH1B, ADORA1, ADRA2A, ADRB2, AFF3, AGER, AGMAT, AGR3, AGTR2, AKAP14, AKR1B10, AKR1C1, AKR1C2, AKR1C3, ALDH3A1, ALDOB, ALOX15B, ALOX5AP, ALPL, AMPD1, ANKDD1B, ANKFN1, ANKLE1, ANKRD36C, ANKRD44, ANLN, ANO5, ANOS1, AOAH, APOBEC2, APOC2, APOD, AQP1, AQP3, AQP4, AQP5, ARHGAP11A, ARHGAP15, ARHGAP40, ARHGDIB, ARHGEF6, ARL14, ART4, ARTN, ASPM, ASPNAT, ATP10B, ATP13A4, ATP6V0D2, AUNIP, AURKA, AURKB, B3GALT2, B3GAT1, BAAT, BCL2L10, BEX1, BIRC5, BIRC7, BLK, BLM, BMP3, BMP5, BMX, BOLA2B, BPIFA2, BRINP1, BTG2, BTK, BTLA, BUB1, BUB1B, C1QTNF12, C1QTNF7, C3, C4A, C4B, C4BPA, C4BPB, C6, C7, C8B, CA3, CABYR, CACNA2D2, CADM3, CALB2, CAMK2N2, CAPN3, CAPN8, CAPSL, CASS4, CBR3, CCDC150, CCDC170, CCL13, CCL14, CCL17, CCL19, CCL23, CCNA2, CCNB1, CCNB2, CCR2, CCR4, CCR5, CCR7, CCR8, CD177, CD180, CD19, CD1A, CD1B, CD1C, CD1E, CD2, CD207, CD22, CD226, CD27, CD28, CD300LF, CD33, CD37, CD40LG, CD48, CD5, CD52, CD79A, CD84, CD96, CDC20, CDC25A, CDC25C, CDC45, CDC6, CDCA2, CDCA3, CDCA5, CDCA8, CDK1, CDKL2, CDKN3, CDT1, CEACAM21, CEACAM4, CEACAM6, CELF2, CENPA, CENPE, CENPF, CENPM, CENPW, CEP55, CES1, CFAP221, CFAP43, CFAP52, CFAP57, CFAP73, CFAP77, CFAP91, CFTR, CGREF1, CH25H, CHGB, CHI3L1, CHI3L2, CHIT1, CIBAR2, CIITA, CKAP2L, CLDN18, CLDN2, CLDN6, CLDN8, CLEC10A, CLEC12A, CLEC17A, CLEC4F, CLEC6A, CLIC5, CLIC6, CLNK, CLTRN, CNR1, COL21A1, COL26A1, COL4A3, COL6A5, COL6A6, COLEC12, CPA3, CPAMD8, CPB2, CPS1, CPVL, CR1, CRABP1, CRTAC1, CRYBG2, CRYM, CSF2RB, CSF3R, CT83, CTSE, CTSG, CTSH, CTSV, CX3CL1, CX3CR1, CXCL14, CXCL17, CXCL2, CYBB, CYFIP2, CYP4B1, CYP4F11, CYP4X1, CYSLTR1, DCDC2B, DCSTAMP, DDC, DEFB1, DEPDC1, DEPDC1B, DES, DIAPH3, DLC1, DLEC1, DLGAP5, DLL3, DMBT1, DNAI2, DNAI3, DNAJC5B, DNASE2B, DNMT3B, DOCK2, DOCK8, DPEP2, DPP10, DPP4, DPYD, DRAM1, DRC1, DSCC1, DTHD1, DUOX1, DUSP9, DYNLRB2, DYNLT5, E2F7, ECE2, EFHB, EFNA2, EIF4EBP1, ELFN2, ELN, ELOVL3, EME1, ENPP3, ENTREP1, EPHA3, ERBB4, ERCC6L, ESCO2, ESPL1, ESR1, EVI2B, EXO1, F12, F13A1, FABP3, FAIM2, FAM20A, FAM216B, FAM222A, FAT4, FCER1A, FCER2, FCGBP, FCMR, FCN1, FCRL1, FCRL2, FCRL3, FCRLA, FDCSP, FGA, FGB, FGD2, FGL2, FLT3, FMO2, FNIP2, FOLR2, FOXE1, FOXM1, FREM1, FXYD4, FYB2, FZD10, FZD9, GAB3, GAL, GALNT17, GAPT, GAS2L2, GDF10, GFRA1, GFRA3, GGTLC1, GIMAP5, GINS2, GINS4, GJB1, GJC3, GLB1L3, GLDN, GNG4, GPA33, GPC2, GPC4, GPC5, GPIHBP1, GPR174, GPR183, GPR34, GPR65, GPR82, GPX2, GRAMD1B, GTSE1, GZMK, H1-4, H2AC17, H2AC7, H2AC8, H2BC11, H3C4, H4C4, HABP2, HAS3, HDC, HES2, HES6, HGD, HHIP, HHIPL2, HHLA2, HJURP, HK3, HLA-DMB, HLA-DOA, HLA-DPA1, HLA-DPB1, HLA-DQA1, HLA-DQB1, HLA-DRA, HLA-DRB1, HLA-DRB5, HLF, HMCN1, HMGA1, HOPX, HOXA1, HOXA10, HOXC8, HOXD1, HOXD9, HP, HPDL, HPGDS, HSD17B6, HSF2BP, HTRA4, ICAM1, ICAM3, ICOS, IFI44L, IGF2BP3, IGLL1, IGSF1, IGSF6, IKZF1, IL13RA2, IL16, IL1R1, IL20RB, IL22RA2, IL33, IL36G, IL37, IL5RA, IL7R, INMT, IPCEF1, IQGAP2, IRAK3, IRF4, IRF8, IRX1, IRX2, IRX6, ITGA9, ITGAL, ITGAM, ITGB3, ITK, ITLN1, ITLN2, IVL, JAML, JCHAIN, KCNA3, KCND2, KCNF1, KCNJ15, KCNJ5, KCNK17, KCNK5, KCNQ3, KIAA0319, KIF11, KIF14, KIF15, KIF18B, KIF20A, KIF23, KIF2C, KIF4A, KIFC1, KLHDC7A, KLHL31, KLHL6, KLK6, KLRB1, KNDC1, KREMEN2, KRT13, KRT14, KRT16, KRT17, KRT23, KRT6A, KRT81, LAMA3, LAMP3, LAX1, LDLRAD4, LEFTY2, LGI3, LGR5, LHFPL3, LILRA4, LMO3, LPL, LRFN4, LRP2, LRRC18, LRRC31, LRRC36, LRRK2, LRRN4, LTA, LY6K, LYPD3, LYPD6, MACROD2, MAD2L1, MALRD1, MARCO, MCEMP1, MCM10, MEF2C, MELK, MFAP4, MLLT11, MMP13, MMP7, MNDA, MORN5, MRC1, MS4A1, MS4A14, MS4A15, MS4A2, MS4A4E, MS4A7, MS4A8, MTFR2, MUC21, MUCL3, MYBL2, MYBPC2, MYBPH, MYBPHL, MYCN, MYEOV, NAPSA, NCAPG, NCAPH, NCKAP1L, NCR3, NDC80, NDNF, NEFH, NEIL3, NEK2, NFIX, NIBAN1, NKX2-1, NLRP3, NME1-NME2, NPAS1, NPC2, NPTX1, NPTX2, NPW, NR0B2, NRGN, NTS, NUF2, NUGGC, NWD1, NYAP2, OGDHL, OGN, OIP5, OLFM1, OLFML3, OMG, OR51E1, ORC1, ORC6, OSGIN1, P2RX7, P2RY12, P2RY13, PACRG, PARP15, PARPBP, PBK, PCLAF, PCP4L1, PEBP4, PFN2, PHYHD1, PI16, PI3, PIF1, PIGR, PIK3CG, PIMREG, PITX1, PKMYT1, PKP2, PLA2G12B, PLA2G1B, PLA2G2A, PLA2G2D, PLA2G3, PLA2G4E, PLAC1, PLD4, PLD5, PLEK, PLEKHS1, PLK1, PNMA2, POLQ, POPDC3, PPP2R2C, PRAM1, PRAME, PRAP1, PRC1, PRDM16, PRELP, PRG4, PRR11, PRSS2, PRSS3, PSAT1, PTCRA, PTGDS, PTGFR, PTGR1, PTPN13, PTPRC, PTPRO, PVALB, PYHIN1, RAB3B, RAC3, RAD51, RAD51AP1, RAD54L, RASGRF1, RASGRP2, RASGRP4, RBP2, RCOR2, RDM1, REN, RERGL, RETN, RGS18, RGS20, RGS22, RHOV, RIC3, RIPOR2, RNASE1, RNF186, ROBO2, ROS1, RPL39L, RPS4Y1, RRAD, RRM2, RSPH4A, RSPO3, RTN4RL1, RUMY1, RUMY2, RUMY4, RXRG, S100B, S100P, SACK1B, SACK1D, SACK1F, SAPCD2, SASH3, SAXO2, SCARA5, SCGB1A1, SCGB3A1, SCGB3A2, SCIMP, SCML4, SCN1A, SCN7A, SCNN1B, SCTR, SCUBE2, SEC14L6, SELL, SERPINA1, SERPINB5, SFTA2, SFTPA1, SFTPA2, SFTPB, SFTPC, SFTPD, SGO1, SGPP2, SH2D1A, SHE, SHISA3, SHROOM4, SIGLEC1, SIGLEC11, SIGLEC6, SIGLEC8, SIM2, SIT1, SIX2, SKA1, SKA3, SLAMF1, SLAMF6, SLC15A1, SLC16A1, SLC18A2, SLC1A7, SLC22A3, SLC22A31, SLC26A4, SLC34A2, SLC46A2, SLC47A1, SLC4A4, SLC5A8, SLC60A1, SLC6A20, SLCO2B1, SLCO4C1, SLFN12L, SLIT3, SMC1B, SMN2, SNAP25, SNTN, SNX20, SNX30, SOX15, SPATA18, SPC24, SPC25, SPIB, SPINK13, SPMIP8, SPN, SPOCK1, SPRR1B, SPRR2D, SPTB, SPTLC3, SPTSSB, SRXN1, ST3GAL5, ST8SIA4, STAP1, STC2, STING1, STK32A, STMND1, STOML3, SULT1C2, SUSD2, SYNDIG1L, SYNE1, SYNGR4, SYT13, TAC4, TAGAP, TCF21, TCL1A, TEKT1, TESMIN, TESPA1, TF, TFEC, TFPI, THEMIS, TICRR, TIFAB, TINCR, TLR10, TLR2, TLR7, TLR8, TMEM100, TMEM163, TMEM190, TMEM233, TMEM236, TMEM63C, TMPRSS2, TMSB15A, TNC, TNFRSF13B, TNFRSF17, TNFSF8, TNNI3, TNXB, TPSD1, TPX2, TRAF3IP3, TRAT1, TRIM29, TRIP13, TROAP, TRPM8, TSACC, TTK, TUBA4B, TUBB3, TXNIP, TYRP1, UBE2C, UBE2S, UBE2T, UCHL1, UCK2, UCN3, UHRF1, UPK2, VEGFC, VEGFD, VGF, VSIG2, VSIG4, VWA3A, WDFY4, WDR38, WDR49, WDR72, WFDC2, XCR1, XKRX, XRCC2, YBX2, ZAP70, ZBBX, ZBTB16, ZMYND10, ZNF385B, ZNF474, ZNF486, ZNF695, ZNF831, ZP3, ZYG11A

Column: mmc2.xlsx-S9-Table_S9_Significant_mutated_genes_identified_by_MutSigCV
Genes (24): ARID1A, ASCL3, ATM, B2M, BRAF, CDKN2A, COL11A1, EGFR, EPHA5, KEAP1, KRAS, MGA, MUC7, NF1, RB1, RBM10, SETD2, SLC32A1, SMAD4, SMARCA4, STK11, TAF1L, TCEAL5, TP53

Column: mmc2.xlsx-S12-Table_S12_TIME_gene_signature_A_and_B
Genes (193): A2M, ABCC2, ADAMTS8, ADH1B, ADRB2, AGER, AKR1B10, ANKRD44, ANLN, ARHGAP11A, ARHGAP25, ARHGEF6, ASPM, ATP13A4, ATP1A2, AURKA, BIRC5, BLM, BTG2, BTK, BUB1, BUB1B, C3, C6, C7, CARD14, CBX2, CCL17, CCNA2, CCNB1, CCNB2, CCR2, CCR4, CD1B, CD1D, CD1E, CD2, CD200R1, CD226, CD247, CD28, CD300LF, CD33, CD37, CD40LG, CD5, CD52, CD53, CD69, CD74, CDC20, CDC25A, CDC25C, CDC6, CDCA2, CDCA3, CDCA5, CDCA8, CDKN3, CENPA, CENPE, CENPF, CEP55, CFTR, CHRDL1, CIITA, CLEC4A, CPA3, CPS1, CSF2RB, CX3CR1, CYP4B1, CYP4F11, DEPDC1, DEPDC1B, DIAPH3, DLC1, DOCK8, DPEP2, EME1, EPHB6, ESCO2, ESPL1, EVI2B, EXO1, FAM107A, FCN1, FGD2, FGF2, FGR, FHL1, FMO2, FOXM1, GAB3, GDF10, GIMAP1, GIMAP6, GIMAP7, GIMAP8, GMFG, GPM6A, GPR65, GPX2, GTSE1, HGD, ICAM3, IGSF6, IL16, IL33, IL5RA, INHA, IRF8, ITGA9, ITGB7, KBTBD8, KIF11, KIF14, KIF20A, KIF23, KIF2C, KIF4A, KIFC1, KLRB1, LCP1, LST1, LY86, MAD2L1, MCM10, MELK, MFAP4, MGP, MNDA, MPEG1, MS4A2, MS4A7, MYO1F, NAPSA, NEIL3, NEK2, NPC2, OIP5, OSCAR, P2RY12, P2RY13, PBK, PKMYT1, PLCG2, PLD4, PLEK, PLK1, PPP2R2C, PRAM1, PRC1, PRDM16, PRR11, PTGDS, PTPRC, PTPRO, RAD51, RASGRP2, RASSF2, RCSD1, RNASE1, ROBO2, RRM2, RTN1, RTN4RL1, SACK1F, SCGB3A1, SCML4, SCN7A, SFTPC, SLAMF1, SLC34A2, SPARCL1, SPC25, SPN, STK32A, SUSD2, SYNE1, TAGAP, TIFAB, TLR2, TLR7, TM6SF1, TPX2, TRIM22, TRIP13, TTK, UBE2C, UBE2T, UHRF1, XCR1
